Gene lists read by software from the paper's tables and supplementary files (Rummagene). Names were converted to human gene symbols, whatever the organism studied; row order is not kept.

Genes (34): PCARE, FBXO42, ZFP57, RALGAPA2, DSC2, CACTIN, ADAMTS16, VPS13B, SLC22A17, SPATA6, COL21A1, ZNF469, ALPK3, SRSF6, PEX3, ANKRD13B, C9orf50, INTS1, PNKD, BCL9L, KAZN, TNFRSF10A, TIFAB, CEP55, FOLH1, KNSTRN, KLHL29, OBSCN, CYP51A1, NUP133, PURG, FLACC1, BRD3, ZNF669
Column: 41398_2025_Article_3661.nxml-Table_1-Gene_Symbol; 41398_2025_3661_MOESM2_ESM.xlsx-Table_S4-Unnamed_5

Paper: PMC12579200
